Paper: PMC10107064
Source: Rummagene, which extracts columns of genes from supplementary tables. Genes are given as human symbols even where the study used another organism, and not in the table's order.

Column: 00714-2022.nxml--Unnamed_1
Caption: significance (VUS) in 14 known PCD genes, according to ACMG-AMP variant classification guidelines [23] (**table 2**)  Pathogenicity classifications for all identified variants in known primary ciliary dyskinesia (PCD) genesCCDC39CCDC40CCNODNAAF4 (DYX1C1)DNAAF11 (LRRC6)DNAH5DNAH11DRC1ODAD3 (CCDC151)RSPH4ARSPH9SPAG1CCDC103DNAL1
Genes (11): CCDC39 CCDC40 CCNO DNAAF19 DNAH11 DNAH5 DNAL1 DRC1 RSPH4A RSPH9 SPAG1
